Paper: PMC9945695
Gene lists read by software from the paper's tables and supplementary files (Rummagene). Names were converted to human gene symbols, whatever the organism studied; row order is not kept.

Column: 40104_2022_824_MOESM1_ESM.docx-0-Gene
Caption: Poly(A) mRNAs were extracted from 20 D2 embryos and **1**  Additional file 1: Table S1. Primer sequences for qRT-PCR
Genes (7): GPX1, BAX, CAT, SOD1, SOD2, POU5F1, CDX2
